Gene lists read by software from the paper's tables and supplementary files (Rummagene). Names were converted to human gene symbols, whatever the organism studied; row order is not kept.

Genes (21): ABCB6, ANKZF1, ASIC4, CHPF, CNPPD1, DES, DNAJB2, DNPEP, GLB1L, GMPPA, INHA, NHEJ1, OBSL1, PTPRN, RETREG2, SLC23A3, SLC4A3, STK16, TMEM198, TUBA4A, ZFAND2B
Column: 12863_2020_913_MOESM2_ESM.xlsx-Genes_1_1Mb-Unnamed_2
Caption: in the region flanked by SNPs s50915 and s40177 identified by Shariflou et al. (**2**)  Additional file 2: Table S2. List of genes identified in the region flanked by SNPs s50915 and s40177 corresponding to positions OAR2:g.220083076–221052836 on the Oar_v3.1 genome assembly

Genes (19): ACAN, ARSB, B4GALT7, COL10A1, COL11A2, COL2A1, COL9A2, COL9A3, EVC2, GH1, GHR, GLB1, GON4L, HMGA2, LHX3, PRKG2, RNF11, SLC13A1, TPO
Column: 12863_2020_913_MOESM1_ESM.xlsx-OMIA-Unnamed_4
Caption: horses, pigs, rabbits, dogs, cats, chickens, Japanese quail and Sumatran tigers [7] (Additional file **1**)  Additional file 1: Table S1. Adapted Online Mendelian Inheritance in Animals (OMIA) list of reported inherited forms of short stature (or dwarfism) in cattle, sheep, a goat, horses, pigs, rabbits, dogs, a cat, chickens, Japanese quail and a Sumatran tiger with the associated OMIA ID

Paper: PMC7493961
